Paper: PMC3127206
Source: Rummagene, which extracts columns of genes from supplementary tables. Genes are given as human symbols even where the study used another organism, and not in the table's order.

Column: v1.xml-Table_1-Human_CES_gene
Genes (5): CES3, CES4A, CES2, CES1, CES5A
